Paper: PMC11420079 (part 1 of 2)
Source: Rummagene, which extracts columns of genes from supplementary tables. Genes are given as human symbols even where the study used another organism, and not in the table's order.

Column: 41380_2024_2529_MOESM2_ESM.xlsx-1-ST_vs_HT
Genes (231): ABCB1 ABCC3 ABCC5 ACCS ACTN2 ADAM19 ADAM23 ADAMTS17 ADARB2 ADGRD1 AGR2 AHNAK ALDH1A1 AMIGO1 ANGPT4 ANK1 ANKRD6 ANPEP APBA2 ARHGAP6 AVPR1B B3GNT6 B3GNT7 BACH2 BAIAP2L1 BCAN BEST4 BIRC3 BIRC7 BMP10 C1orf162 CA8 CACNA1G CALCRL CCDC74B CCL1 CCL3 CCL4 CCM2L CD1A CD1E CD200R1 CD28 CD80 CDKN1C CFAP73 CIDEB CLEC19A CNTN4 CPE CPVL CRHBP CRIM1 CSRNP3 CXCL1 DCAF12L1 DEUP1 DPEP2 DRICH1 EDN1 EHF EML1 EML6 EMP2 ENPP2 ERAP2 F2RL3 FAM167A FAM20A FAM220A FBLN2 FBP1 FBXO2 FGL2 FHL1 FOLR3 FOXC1 FRMD3 FZD7 GABRD GAL3ST4 GAREM1 GFRA2 GLP1R GLS2 GNAO1 GNG7 GOLGA6L9 GOLGA8H GP9 GPR39 GRB10 HHLA2 HLA-DQB1 HOXB2 HSD17B14 IGF1 IL17B IL40 INKA1 INPP5J IRF6 ITGA7 ITGAD KCNMA1 KCTD15 KIF17 KNDC1 LAMA5 LBH LCN9 LGALS2 LINC02798 LIPG LOC122539214 LRRC4 LTB MAP3K6 MAP7 MEP1A MLC1 MMP1 MMP13 MMP15 MMRN2 MOCS1 MPDZ MRC1 MSC MTARC1 MTARC2 MYH15 MYLK MYLK2 MYO18B NAT2 NDFIP2 NEURL1 NHSL3 NOD2 NUAK1 NUPR1 OGDHL OLFM1 P2RY10 P2RY2 PCBP4 PCDH10 PCDH12 PCDHA6 PCSK5 PDE3B PDE7B PDGFA PFKP PHETA2 PHKA1 PIEZO2 PLD1 PPP1R3G PREX2 PRR15 PTCRA PTPRG PTPRS PTX3 PXN PYGL RAB42 RAB6C RAI14 RAMP1 RASL11A RASL12 RUBCNL RUFY4 RXFP1 RYR1 S100A10 SACK1B SDK1 SEMA4G SEMA5B SH3RF3 SHE SIRAL2 SLC11A1 SLC18A1 SLC18A2 SLC24A3 SLC2A1 SLC4A3 SLC6A8 SLC7A11 SLC9A9 SMAD3 SMPDL3B SNTB2 SNURF SOBP SORBS3 SPATA6L SPATS2L SPIB SPP1 ST3GAL1 STARD13 STXBP6 TDRD15 TENT5B THRB TIGD4 TLCD3A TM4SF19 TMEM106B TMEM144 TMEM37 TNFRSF9 TNIK TNNT1 TREM2 TREML1 USP2 VLDLR VNN2 VSIG4 WFIKKN2 WIPF3 ZC3H11B ZNF215 ZNF385B

Column: 41380_2024_2529_MOESM2_ESM.xlsx-1-Unnamed_1
Genes (231): ABCB1 ABCC3 ABCC5 ACCS ACTN2 ADAM19 ADAM23 ADAMTS17 ADARB2 ADGRD1 AGR2 AHNAK ALDH1A1 AMIGO1 ANGPT4 ANK1 ANKRD6 ANPEP APBA2 ARHGAP6 AVPR1B B3GNT6 B3GNT7 BACH2 BAIAP2L1 BCAN BEST4 BIRC3 BIRC7 BMP10 C1orf162 CA8 CACNA1G CALCRL CCDC74B CCL1 CCL3 CCL4 CCM2L CD1A CD1E CD200R1 CD28 CD80 CDKN1C CFAP73 CIDEB CLEC19A CNTN4 CPE CPVL CRHBP CRIM1 CSRNP3 CXCL1 DCAF12L1 DEUP1 DPEP2 DRICH1 EDN1 EHF EML1 EML6 EMP2 ENPP2 ERAP2 F2RL3 FAM167A FAM20A FAM220A FBLN2 FBP1 FBXO2 FGL2 FHL1 FOLR3 FOXC1 FRMD3 FZD7 GABRD GAL3ST4 GAREM1 GFRA2 GLP1R GLS2 GNAO1 GNG7 GOLGA6L9 GOLGA8H GP9 GPR39 GRB10 HHLA2 HLA-DQB1 HOXB2 HSD17B14 IGF1 IL17B IL40 INKA1 INPP5J IRF6 ITGA7 ITGAD KCNMA1 KCTD15 KIF17 KNDC1 LAMA5 LBH LCN9 LGALS2 LINC02798 LIPG LRRC4 LTB MAP3K6 MAP7 MEP1A MLC1 MMP1 MMP13 MMP15 MMRN2 MOCS1 MPDZ MRC1 MSC MT-ND2 MTARC1 MTARC2 MYH15 MYLK MYLK2 MYO18B NAT2 NDFIP2 NEURL1 NHSL3 NOD2 NUAK1 NUPR1 OGDHL OLFM1 P2RY10 P2RY2 PCBP4 PCDH10 PCDH12 PCDHA6 PCSK5 PDE3B PDE7B PDGFA PFKP PHETA2 PHKA1 PIEZO2 PLD1 PPP1R3G PREX2 PRR15 PTCRA PTPRG PTPRS PTX3 PXN PYGL RAB42 RAB6C RAI14 RAMP1 RASL11A RASL12 RUBCNL RUFY4 RXFP1 RYR1 S100A10 SACK1B SDK1 SEMA4G SEMA5B SH3RF3 SHE SIRAL2 SLC11A1 SLC18A1 SLC18A2 SLC24A3 SLC2A1 SLC4A3 SLC6A8 SLC7A11 SLC9A9 SMAD3 SMPDL3B SNTB2 SNURF SOBP SORBS3 SPATA6L SPATS2L SPIB SPP1 ST3GAL1 STARD13 STXBP6 TDRD15 TENT5B THRB TIGD4 TLCD3A TM4SF19 TMEM106B TMEM144 TMEM37 TNFRSF9 TNIK TNNT1 TREM2 TREML1 USP2 VLDLR VNN2 VSIG4 WFIKKN2 WIPF3 ZC3H11B ZNF215 ZNF385B

Column: 41380_2024_2529_MOESM2_ESM.xlsx-2-ST_vs_CTRL
Genes (1223): AASS ABCC3 ABCC5 ABCC6 ABCC9 ABI3BP ABLIM1 ABTB2 ABTB3 ACACB ACADL ACAN ACE ACTA2 ACTC1 ACTG2 ACTR3C ADAM11 ADAM12 ADAM19 ADAM20 ADAM33 ADAM8 ADAMTS1 ADAMTS12 ADAMTS16 ADAMTS19 ADAMTS2 ADAMTS20 ADAMTS4 ADAMTS5 ADAMTS6 ADAMTS7 ADAMTS9 ADAMTSL3 ADARB1 ADCY5 ADGRA2 ADGRB2 ADGRE5 ADGRL2 ADGRL3 ADM2 ADRA2A ADRB1 AEBP1 AFAP1 AFAP1L2 AFF2 AGPAT4 AHNAK2 AJUBA AK4 AKAP12 AKAP5 AKAP7 ALDH5A1 ALDH8A1 ALPK2 ALS2CL AMIGO2 AMOTL1 AMOTL2 ANGPTL2 ANKLE1 ANKRD55 ANKRD6 ANO5 ANXA8 ANXA8L1 AOC1 AOPEP APBA2 APBB1 AQP1 ARHGAP11A ARHGAP20 ARHGAP23 ARHGAP24 ARHGAP28 ARHGAP29 ARHGAP6 ARHGEF10 ARHGEF25 ARHGEF4 ARMH4 ARSI ARSJ ART4 ASAP3 ASCL4 ASF1B ASPHD1 ASPM ASPN ASPNAT ASXL3 ATP7B ATP9A ATRNL1 AURKB AVPR1B AXIN2 B3GALT2 B3GNT6 B3GNT7 B4GALNT4 B4GALT2 B9D1 BACE2 BACH2 BAMBI BCAR1 BCAS4 BCL11A BDNF BEND7 BIRC3 BIRC5 BIRC7 BLVRA BMAL2 BMERB1 BMP1 BMP4 BMP6 BMPER BNC1 BRSK1 C14orf132 C1S C21orf91 C3orf52 C5orf63 C6orf132 C6orf141 CA8 CACHD1 CACNA1D CACNA1G CACNA2D1 CACNB4 CACNG8 CADM3 CADPS2 CALCRL CALD1 CALHM6 CAMK2N1 CAP2 CAPN6 CASKIN2 CASZ1 CATSPERE CAV2 CAVIN1 CAVIN3 CCDC149 CCDC167 CCDC180 CCDC184 CCDC3 CCDC40 CCDC8 CCDC80 CCDC81 CCKBR CCL3 CCL4 CCN1 CCN2 CCN4 CCNA2 CCNE2 CCNF CD1A CD1E CD200R1 CD207 CD24 CD28 CD300LB CD3E CD5L CD80 CDC20 CDC42EP5 CDCA2 CDCA3 CDH1 CDH11 CDH2 CDH20 CDH3 CDK1 CDKN2B CDKN2C CDT1 CEACAM4 CELA1 CENPF CEP126 CEP295NL CEP55 CERCAM CFAP70 CFAP73 CFP CGNL1 CGREF1 CHAT CHN1 CHN2 CHPF CHRNA5 CHST3 CHSY3 CILP2 CKAP2L CKAP4 CLDN1 CLEC10A CLEC19A CLEC4F CLIP3 CLIP4 CLMP CLSTN2 CLSTN3 CLU CNKSR2 CNKSR3 CNN3 CNRIP1 CNTN4 CNTN5 CNTN6 CNTNAP1 COBLL1 COL11A1 COL12A1 COL16A1 COL1A1 COL1A2 COL21A1 COL26A1 COL27A1 COL2A1 COL3A1 COL4A1 COL4A2 COL4A4 COL4A5 COL4A6 COL5A1 COL5A2 COL5A3 COL6A3 COL8A1 COL9A3 COPZ2 CP CPAMD8 CPNE2 CPZ CRABP2 CRACD CREB3L1 CRIM1 CRIP3 CRISPLD1 CRISPLD2 CSDC2 CSGALNACT1 CSMD3 CSPG4 CSRNP3 CSRP2 CTHRC1 CTNND2 CTSF CTSV CTTN CXADR CXCL1 CXCR1 CXCR2 CYB5R2 CYSLTR2 CYTL1 CYYR1 DAAM2 DACT1 DCAF12L1 DCHS1 DCN DDR1 DDR2 DDX43 DENND2C DEPDC1B DEPDC7 DEPTOR DGAT2 DIP2C DKK1 DKK3 DLC1 DLG5 DLGAP5 DLK1 DMRTA1 DNAH8 DNMBP DOCK6 DOCK9 DPP10 DPP4 DPYSL3 DRAM1 DRICH1 DSC3 DSCC1 DSG2 DTL DYNC1I1 DYSF DZIP1 E2F2 E2F8 EBF4 ECE1 EDA EDIL3 EDN1 EFEMP1 EFEMP2 EFHB EFNA1 EFNA5 EFNB2 EFNB3 EFR3B EFS EGFL6 EGLN3 EHD2 EHD3 EHF ELAVL2 ELOVL2 ELOVL6 EMILIN1 EML6 EMP2 ENAH ENPP1 ENPP2 EPAS1 EPCAM EPDR1 EPGN EPHA1 EPHA3 EPHA7 EPHB4 EPS8L2 ERBB2 ERBB4 ERCC6L ESCO2 ESPL1 ETS1 EVA1B F2RL2 F2RL3 FAM110B FAM13A FAM167A FAM171A1 FAM174B FAM20A FAM229B FAP FBLIM1 FBLN2 FBLN5 FBN1 FBXL2 FBXO43 FCER1A FCGR2B FCRL1 FCRL2 FERMT1 FERMT2 FEZ1 FFAR2 FGF10 FGF2 FGFR1 FGFR2 FGL1 FHIP1A FHIT FHOD3 FIBIN FILIP1 FJX1 FKBP10 FKBP7 FLNC FLRT2 FLT1 FMOD FN1 FNDC5 FOLR3 FOXF1 FRAS1 FST FSTL1 FSTL3 FTCD FXYD6 FYN GABRA2 GABRA5 GABRB2 GABRG3 GAL3ST4 GALNT16 GALNT5 GAP43 GAREM1 GAS7 GATA6 GCNT2 GDF15 GDF6 GDF7 GFOD1 GFPT2 GFRA1 GHR GJA1 GLI2 GLP2R GLS2 GLT8D2 GNAO1 GNB3 GNG12 GNG7 GOLGA6L9 GOLGA8O GOLGA8R GPC3 GPER1 GPR135 GPR158 GPR161 GPR173 GPR78 GPR85 GPR88 GPRASP1 GPRC5A GPRC5B GPSM1 GPSM2 GPX8 GRAP2 GREB1L GRID1 GRIK2 GRM1 GSDME GSTM1 GSTM3 GUCY1A2 GULP1 GYG2 H1-2 H1-3 H1-4 H1-5 H2AC11 H2AC12 H2AC13 H2AC14 H2AC16 H2AC17 H2AC20 H2AC21 H2AC4 H2AC7 H2AC8 H2BC10 H2BC11 H2BC13 H2BC14 H2BC15 H2BC17 H2BC18 H2BC21 H2BC4 H2BC5 H2BC6 H2BC7 H2BC8 H2BC9 H3C10 H3C11 H3C12 H3C13 H3C2 H3C7 H3C8 H4C1 H4C11 H4C13 H4C3 H4C4 H4C9 HAGHL HAND2 HAPLN3 HAS2 HCRTR2 HES1 HGF HHAT HHIP HHIPL1 HIP1 HK3 HLA-DPB1 HLA-DQA1 HLA-DQA2 HLA-DQB2 HMCN1 HMGA2 HMMR HOPX HOXA10 HOXA11 HOXA13 HOXC10 HOXC6 HOXC8 HOXC9 HPGD HS6ST2 HSD17B14 HSD17B2 HSD17B6 HSH2D HSPA12A HSPA2 HSPB6 HSPB8 HTR2C HUNK ICA1 IDO2 IGDCC4 IGF1 IGF1R IGF2 IGF2BP2 IGFBP3 IGFBP5 IGFBP7 IL2RG INHBA INHBE INMT INSYN1 INSYN2A IP6K3 IRAG1 IRS1 IRX2 ISM1 ITGA11 ITGA2B ITGA3 ITGAD ITIH3 ITIH5 ITM2A JAM2 JAM3 JCHAIN JPH1 JPH2 KANK1 KANK4 KAZALD1 KBTBD11 KCNA5 KCND3 KCNE4 KCNH2 KCNIP3 KCNJ8 KCNK1 KCNMA1 KCNMB4 KCNN2 KCNT2 KCTD16 KDELR3 KDM5D KDR KIAA1549 KIF11 KIF13A KIF14 KIF15 KIF20A KIF2C KIF4A KIF7 KIFC1 KIRREL1 KLF5 KLHL30 KLRF1 KRT19 KRT8 L1CAM L1TD1 LAMA1 LAMA2 LAMA3 LAMB1 LAMC2 LAMC3 LARGE1 LARGE2 LARP6 LCA5 LEFTY2 LGALS2 LGALS3BP LGI2 LIF LIFR LILRA2 LIMCH1 LINC02798 LIPG LMCD1 LMNB1 LOC102724594 LOX LOXL1 LOXL2 LPAR3 LRCH2 LRGUK LRP2 LRP4 LRP6 LRRC17 LRRC32 LRRC4 LRRC4B LRRC61 LRRN2 LRRN4 LRRTM4 LSAMP LSR LTB LTBP1 LUM LURAP1L LUZP2 LZTS1 MAB21L2 MAGEL2 MAGI2 MAMDC2 MAP1A MAP1B MAP9 MATK MATN2 MATN3 MCAM MCTP2 MDFI MDK MEIOC MEIS2 MEIS3 MEOX1 MEP1A MEST MET MFAP5 MFGE8 MGAT3 MGP MID1 MID2 MKI67 MKX MME MMP13 MMP16 MMP2 MMP24 MMRN2 MOCOS MOCS1 MOK MPDZ MPV17L MRAP2 MS4A7 MSRB3 MSX1 MTARC1 MTARC2 MTFR2 MTSS2 MUC19 MUC20 MXRA5 MXRA8 MYBL1 MYBL2 MYBPC1 MYBPC2 MYH10 MYL4 MYL9 MYLK2 MYO7A MYOCD N4BP3 NAALAD2 NACC2 NALF1 NAP1L3 NAV2 NCAPG NCKAP1 NDC80 NDFIP2 NDN NDNF NEBL NEK2 NEK5 NELL1 NES NEXN NFATC4 NFE2 NFIA NFIB NFIX NHLRC1 NHSL3 NID2 NINL NKAIN4 NLRP2 NNMT NOG NOS3 NOTCH4 NOTUM NOX4 NPAS2 NPNT NPTX2 NR2F2 NRGN NRN1 NRP2 NSG1 NTRK3 NUAK1 NUF2 NXPH4 NYNRIN OAF OBSL1 OCA2 ODAPH OGDHL OGN OLFM1 ONECUT2 OPRD1 OR51E2 OSBPL10 OSBPL5 OSMR P2RY10 P3H3 P3H4 P4HA3 PABPC4L PAK3 PALM PALMD PAMR1 PAPLN PAPPA PARD3 PARVA PAWR PAX8 PBX1 PCDH10 PCDH11X PCDH18 PCDH19 PCDH7 PCDHA10 PCDHA11 PCDHA12 PCDHA13 PCDHA5 PCDHA6 PCDHAC1 PCDHAC2 PCDHB3 PCDHB5 PCDHGA11 PCDHGA12 PCDHGA3 PCDHGA4 PCDHGA7 PCDHGA8 PCDHGA9 PCDHGB1 PCDHGB2 PCDHGB3 PCDHGB4 PCDHGB5 PCDHGC4 PCDHGC5 PCLAF PCOLCE2 PCSK1N PCSK5 PCSK6 PDE10A PDE3A PDE5A PDE6B PDGFRB PDK4 PDLIM3 PDLIM4 PDPN PDZD2 PDZRN3 PEAR1 PFKP PFN2 PGA3 PGA5 PGM5 PHC1 PHGDH PHKA1 PHLDB1 PHLDB2 PID1 PIF1 PINLYP PITX1 PITX2 PKD1L3 PKIG PKNOX2 PKP2 PLA2R1 PLAC9 PLCB1 PLCD3 PLCE1 PLD1 PLEK2 PLEKHG4B PLOD2 PLPP3 PLS3 PLSCR4 PLXNA4 PLXNB3 PLXND1 PMFBP1 PNMA2 PNPLA7 POTEE POTEF PPARG PPFIA4 PPIC PPL PRDM5 PRDM6 PRKD1 PRKG1 PROX2 PRR15 PRR16 PRR5 PRSS12 PRSS23 PRSS35 PSMB9 PTCH1 PTCRA PTGES PTGFR PTGIS PTGS2 PTK7 PTPDC1 PTPRD PTPRF PTPRG PTPRN PTPRS PTPRT PTPRZ1 PXN PXYLP1 PYGL PYGO1 QNG1 RAB3B RAB3IL1 RAB6B RAB6C RAI14 RANBP3L RAPGEF3 RAPGEF4 RAPSN RARRES2 RASGRF2 RASGRP1 RASL11A RBM46 RCN1 REEP2 RELN RETREG1 RGPD2 RGS11 RGS16 RGS4 RGS5 RHBDF1 RHEX RIMBP2 RIMS1 RIMS2 RIN2 RND3 RNF112 RNF150 RNF152 ROR1 ROR2 RRM2 RSPO2 RTL1 RUBCNL RUFY4 S100A4 S100A8 S1PR4 SAA1 SAGE1 SALL2 SAMD4A SAMD5 SCARA3 SCART1 SCN4B SCN5A SCRG1 SCUBE1 SCUBE2 SCUBE3 SDC1 SDC2 SDC3 SDK1 SEMA3B SEMA3D SEMA5A SEMA6A SEPTIN8 SERPINE1 SERPINE2 SEZ6L2 SFRP1 SGCD SGSM1 SH2D4A SH2D5 SH3BGRL2 SH3BP4 SH3D19 SH3GL3 SH3RF2 SH3RF3 SHANK1 SHANK2 SHC2 SHE SHROOM2 SHROOM4 SKA3 SLC11A1 SLC18A1 SLC18A3 SLC1A1 SLC22A17 SLC22A23 SLC22A3 SLC22A4 SLC22A5 SLC24A3 SLC25A27 SLC27A6 SLC2A10 SLC2A9 SLC30A10 SLC38A1 SLC38A6 SLC6A17 SLC6A7 SLC6A9 SLC7A2 SLC9A9 SLFN13 SLIT2 SLITRK3 SLITRK4 SLITRK5 SMAD3 SMARCD3 SMO SMOC2 SMPDL3B SNAI2 SNPH SNURF SNX22 SNX32 SOBP SOD3 SORBS1 SORBS2 SORBS3 SOX13 SOX5 SOX6 SOX9 SPARC SPATA18 SPC24 SPC25 SPEG SPIB SPINK5 SPON1 SPON2 SPTBN2 SRPX2 SSC5D ST3GAL1 ST6GAL2 ST6GALNAC3 ST6GALNAC5 STARD13 STC2 STK32B STOX2 STRA6 STXBP5L STXBP6 STYK1 SULT1A1 SUSD5 SVEP1 SYDE1 SYNPO SYNPO2 SYPL2 SYT15 SYT17 SYTL2 TACC2 TAGLN TAS2R4 TAS2R5 TAS2R50 TBX2 TCEA3 TCF19 TCF7L1 TDRP TEAD1 TEAD2 TEAD3 TEK TENM3 TENT5C TEX11 TGFB1I1 TGM2 TGM5 THBD THBS3 THRB THY1 TIMP3 TINAGL1 TLCD4 TLN2 TMC7 TMCC2 TMEM130 TMEM132A TMEM150B TMEM151A TMEM198 TMEM37 TMEM47 TMEM63C TMEM88 TMEM98 TMIGD3 TMSB4Y TNFRSF19 TNFRSF9 TNFSF14 TNIK TNNC1 TNNT2 TNS1 TOP2A TPBG TPM1 TPST1 TPX2 TRAF5 TRDN TREM2 TREML1 TREML2 TRIL TRIM2 TRO TRPC1 TSKU TSPAN6 TSPAN9 TTC28 TTK TUB TUSC3 TVP23C TWIST1 TXK TYMS UACA UCHL1 UNC13C USP43 USP9Y VASN VAT1L VCAN VGLL3 VLDLR VSIG4 VTN WDR31 WDR76 WFDC1 WFIKKN2 WIPF3 WNT10B WNT2 WNT5B WNT9B WTIP WWTR1 XRCC4 YPEL4 ZC3H11B ZC3H12B ZMAT4 ZNF185 ZNF320 ZNF385B ZNF395 ZNF471 ZNF521 ZNF525 ZNF608 ZNF667 ZNF677 ZNF835 ZNF853 ZNF888

Column: 41380_2024_2529_MOESM2_ESM.xlsx-2-Unnamed_1
Genes (1228): AASS ABCC3 ABCC5 ABCC6 ABCC9 ABI3BP ABLIM1 ABTB2 ABTB3 ACACB ACADL ACAN ACE ACTA2 ACTC1 ACTG2 ACTR3C ADAM11 ADAM12 ADAM19 ADAM20 ADAM33 ADAM8 ADAMTS1 ADAMTS12 ADAMTS16 ADAMTS19 ADAMTS2 ADAMTS20 ADAMTS4 ADAMTS5 ADAMTS6 ADAMTS7 ADAMTS9 ADAMTSL3 ADARB1 ADCY5 ADGRA2 ADGRB2 ADGRE5 ADGRL2 ADGRL3 ADM2 ADRA2A ADRB1 AEBP1 AFAP1 AFAP1L2 AFF2 AGPAT4 AHNAK2 AJUBA AK4 AKAP12 AKAP5 AKAP7 ALDH5A1 ALDH8A1 ALPK2 ALS2CL AMIGO2 AMOTL1 AMOTL2 ANGPTL2 ANKLE1 ANKRD55 ANKRD6 ANO5 ANXA8 ANXA8L1 AOC1 AOPEP APBA2 APBB1 AQP1 ARHGAP11A ARHGAP20 ARHGAP23 ARHGAP24 ARHGAP28 ARHGAP29 ARHGAP6 ARHGEF10 ARHGEF25 ARHGEF4 ARMH4 ARSI ARSJ ART4 ASAP3 ASCL4 ASF1B ASPHD1 ASPM ASPN ASPNAT ASXL3 ATP7B ATP9A ATRNL1 AURKB AVPR1B AXIN2 B3GALT2 B3GNT6 B3GNT7 B4GALNT4 B4GALT2 B9D1 BACE2 BACH2 BAMBI BCAR1 BCAS4 BCL11A BDNF BEND7 BIRC3 BIRC5 BIRC7 BLVRA BMAL2 BMERB1 BMP1 BMP4 BMP6 BMPER BNC1 BRSK1 C14orf132 C1S C21orf91 C3orf52 C5orf63 C6orf132 C6orf141 CA8 CACHD1 CACNA1D CACNA1G CACNA2D1 CACNB4 CACNG8 CADM3 CADPS2 CALCRL CALD1 CALHM6 CAMK2N1 CAP2 CAPN6 CASKIN2 CAST CASZ1 CATSPERE CAV2 CAVIN1 CAVIN3 CCDC149 CCDC167 CCDC180 CCDC184 CCDC3 CCDC40 CCDC8 CCDC80 CCDC81 CCKBR CCL3 CCL4 CCN1 CCN2 CCN4 CCNA2 CCNE2 CCNF CD1A CD1E CD200R1 CD207 CD24 CD28 CD300LB CD3E CD5L CD80 CDC20 CDC42EP5 CDCA2 CDCA3 CDH1 CDH11 CDH2 CDH20 CDH3 CDK1 CDKN2B CDKN2C CDT1 CEACAM4 CELA1 CENPF CEP126 CEP295NL CEP55 CERCAM CFAP70 CFAP73 CFP CGNL1 CGREF1 CHAT CHN1 CHN2 CHPF CHRNA5 CHST3 CHSY3 CILP2 CKAP2L CKAP4 CLDN1 CLEC10A CLEC19A CLEC4F CLIP3 CLIP4 CLMP CLSTN2 CLSTN3 CLU CNKSR2 CNKSR3 CNN3 CNRIP1 CNTN4 CNTN5 CNTN6 CNTNAP1 COBLL1 COL11A1 COL12A1 COL16A1 COL1A1 COL1A2 COL21A1 COL26A1 COL27A1 COL2A1 COL3A1 COL4A1 COL4A2 COL4A4 COL4A5 COL4A6 COL5A1 COL5A2 COL5A3 COL6A3 COL8A1 COL9A3 COPZ2 CP CPAMD8 CPNE2 CPZ CRABP2 CRACD CREB3L1 CRIM1 CRIP3 CRISPLD1 CRISPLD2 CSDC2 CSGALNACT1 CSMD3 CSPG4 CSRNP3 CSRP2 CTHRC1 CTNND2 CTSF CTSV CTTN CXADR CXCL1 CXCR1 CXCR2 CYB5R2 CYSLTR2 CYTL1 CYYR1 DAAM2 DACT1 DCAF12L1 DCHS1 DCN DDR1 DDR2 DDX43 DENND2C DEPDC1B DEPDC7 DEPTOR DGAT2 DIP2C DKK1 DKK3 DLC1 DLG5 DLGAP5 DLK1 DMRTA1 DNAH8 DNMBP DOCK6 DOCK9 DPP10 DPP4 DPYSL3 DRAM1 DRICH1 DSC3 DSCC1 DSG2 DTL DYNC1I1 DYSF DZIP1 E2F2 E2F8 EBF4 ECE1 EDA EDIL3 EDN1 EFEMP1 EFEMP2 EFHB EFNA1 EFNA5 EFNB2 EFNB3 EFR3B EFS EGFL6 EGLN3 EHD2 EHD3 EHF ELAVL2 ELOVL2 ELOVL6 EMILIN1 EML6 EMP2 ENAH ENPP1 ENPP2 EPAS1 EPCAM EPDR1 EPGN EPHA1 EPHA3 EPHA7 EPHB4 EPS8L2 ERBB2 ERBB4 ERCC6L ESCO2 ESPL1 ETS1 EVA1B F2RL2 F2RL3 FAM110B FAM13A FAM167A FAM171A1 FAM174B FAM20A FAM229B FAP FBLIM1 FBLN2 FBLN5 FBN1 FBXL2 FBXO43 FCER1A FCGR2B FCRL1 FCRL2 FERMT1 FERMT2 FEZ1 FFAR2 FGF10 FGF2 FGFR1 FGFR2 FGL1 FHIP1A FHIT FHOD3 FIBIN FILIP1 FJX1 FKBP10 FKBP7 FLNC FLRT2 FLT1 FMOD FN1 FNDC5 FOLR3 FOXF1 FRAS1 FST FSTL1 FSTL3 FTCD FXYD6 FYN GABRA2 GABRA5 GABRB2 GABRG3 GAL3ST4 GALNT16 GALNT5 GAP43 GAREM1 GAS7 GATA6 GCNT2 GDF15 GDF6 GDF7 GFOD1 GFPT2 GFRA1 GHR GJA1 GLI2 GLP2R GLS2 GLT8D2 GNAO1 GNB3 GNG12 GNG7 GOLGA6L9 GOLGA8O GOLGA8R GPC3 GPER1 GPR135 GPR158 GPR161 GPR173 GPR78 GPR85 GPR88 GPRASP1 GPRC5A GPRC5B GPSM1 GPSM2 GPX8 GRAP2 GREB1L GRID1 GRIK2 GRM1 GSDME GSTM1 GSTM3 GUCY1A2 GULP1 GYG2 H1-2 H1-3 H1-4 H1-5 H2AC11 H2AC12 H2AC13 H2AC14 H2AC16 H2AC17 H2AC20 H2AC21 H2AC4 H2AC7 H2AC8 H2BC10 H2BC11 H2BC13 H2BC14 H2BC15 H2BC17 H2BC18 H2BC21 H2BC4 H2BC5 H2BC6 H2BC7 H2BC8 H2BC9 H3C10 H3C11 H3C12 H3C13 H3C2 H3C7 H3C8 H4C1 H4C11 H4C13 H4C3 H4C4 H4C9 HAGHL HAND2 HAPLN3 HAS2 HCRTR2 HES1 HGF HHAT HHIP HHIPL1 HIP1 HK3 HLA-DPB1 HLA-DQA1 HLA-DQA2 HLA-DQB2 HMCN1 HMGA2 HMMR HOPX HOXA10 HOXA11 HOXA13 HOXC10 HOXC6 HOXC8 HOXC9 HPGD HS6ST2 HSD17B14 HSD17B2 HSD17B6 HSH2D HSPA12A HSPA2 HSPB6 HSPB8 HTR2C HUNK ICA1 IDO2 IGDCC4 IGF1 IGF1R IGF2 IGF2BP2 IGFBP3 IGFBP5 IGFBP7 IL2RG INHBA INHBE INMT INSYN1 INSYN2A IP6K3 IRAG1 IRS1 IRX2 ISM1 ITGA11 ITGA2B ITGA3 ITGAD ITIH3 ITIH5 ITM2A JAM2 JAM3 JCHAIN JPH1 JPH2 KANK1 KANK4 KAZALD1 KBTBD11 KCNA5 KCND3 KCNE4 KCNH2 KCNIP3 KCNJ8 KCNK1 KCNMA1 KCNMB4 KCNN2 KCNT2 KCTD16 KDELR3 KDM5D KDR KIAA1549 KIF11 KIF13A KIF14 KIF15 KIF20A KIF2C KIF4A KIF7 KIFC1 KIRREL1 KLF5 KLHL30 KLRF1 KRT19 KRT8 L1CAM L1TD1 LAMA1 LAMA2 LAMA3 LAMB1 LAMC2 LAMC3 LARGE1 LARGE2 LARP6 LCA5 LEFTY2 LGALS2 LGALS3BP LGI2 LIF LIFR LILRA2 LIMCH1 LINC02798 LIPG LMCD1 LMNB1 LOC102724594 LOX LOXL1 LOXL2 LPAR3 LRCH2 LRGUK LRP2 LRP4 LRP6 LRRC17 LRRC32 LRRC4 LRRC4B LRRC61 LRRN2 LRRN4 LRRTM4 LSAMP LSR LTB LTBP1 LUM LURAP1L LUZP2 LZTS1 MAB21L2 MAGEL2 MAGI2 MAMDC2 MAP1A MAP1B MAP9 MATK MATN2 MATN3 MCAM MCTP2 MDFI MDK MEIOC MEIS2 MEIS3 MEOX1 MEP1A MEST MET MFAP5 MFGE8 MGAT3 MGP MID1 MID2 MKI67 MKX MME MMP13 MMP16 MMP2 MMP24 MMRN2 MOCOS MOCS1 MOK MPDZ MPV17L MRAP2 MS4A7 MSRB3 MSX1 MT-ND2 MT-ND5 MTARC1 MTARC2 MTFR2 MTSS2 MUC19 MUC20 MXRA5 MXRA8 MYBL1 MYBL2 MYBPC1 MYBPC2 MYH10 MYL4 MYL9 MYLK2 MYO7A MYOCD N4BP3 NAALAD2 NACC2 NALF1 NAP1L3 NAV2 NBL1 NCAPG NCKAP1 NDC80 NDFIP2 NDN NDNF NEBL NEK2 NEK5 NELL1 NES NEXN NFATC4 NFE2 NFIA NFIB NFIX NHLRC1 NHSL3 NID2 NINL NKAIN4 NLRP2 NNMT NOG NOS3 NOTCH4 NOTUM NOX4 NPAS2 NPNT NPTX2 NR2F2 NRGN NRN1 NRP2 NSG1 NTRK3 NUAK1 NUF2 NXPH4 NYNRIN OAF OBSL1 OCA2 ODAPH OGDHL OGN OLFM1 ONECUT2 OPRD1 OR51E2 OSBPL10 OSBPL5 OSMR P2RY10 P3H3 P3H4 P4HA3 PABPC4L PAK3 PALM PALMD PAMR1 PAPLN PAPPA PARD3 PARVA PAWR PAX8 PBX1 PCDH10 PCDH11X PCDH18 PCDH19 PCDH7 PCDHA10 PCDHA11 PCDHA12 PCDHA13 PCDHA5 PCDHA6 PCDHAC1 PCDHAC2 PCDHB3 PCDHB5 PCDHGA11 PCDHGA12 PCDHGA3 PCDHGA4 PCDHGA7 PCDHGA8 PCDHGA9 PCDHGB1 PCDHGB2 PCDHGB3 PCDHGB4 PCDHGB5 PCDHGC4 PCDHGC5 PCLAF PCOLCE2 PCSK1N PCSK5 PCSK6 PDE10A PDE3A PDE5A PDE6B PDGFRB PDK4 PDLIM3 PDLIM4 PDPN PDZD2 PDZRN3 PEAR1 PFKP PFN2 PGA3 PGA5 PGM5 PHC1 PHGDH PHKA1 PHLDB1 PHLDB2 PID1 PIF1 PINLYP PITX1 PITX2 PKD1L3 PKIG PKNOX2 PKP2 PLA2R1 PLAC9 PLCB1 PLCD3 PLCE1 PLD1 PLEK2 PLEKHG4B PLOD2 PLPP3 PLS3 PLSCR4 PLXNA4 PLXNB3 PLXND1 PMFBP1 PNMA2 PNPLA7 POTEE POTEF PPARG PPFIA4 PPIC PPL PRDM5 PRDM6 PRKD1 PRKG1 PROX2 PRR15 PRR16 PRR5 PRSS12 PRSS23 PRSS35 PSMB9 PTCH1 PTCRA PTGES PTGFR PTGIS PTGS2 PTK7 PTPDC1 PTPRD PTPRF PTPRG PTPRN PTPRS PTPRT PTPRZ1 PXN PXYLP1 PYGL PYGO1 QNG1 RAB3B RAB3IL1 RAB6B RAB6C RAI14 RANBP3L RAPGEF3 RAPGEF4 RAPSN RARRES2 RASGRF2 RASGRP1 RASL11A RBM46 RCN1 REEP2 RELN RETREG1 RFLNA RGPD2 RGS11 RGS16 RGS4 RGS5 RHBDF1 RHEX RIMBP2 RIMS1 RIMS2 RIN2 RND3 RNF112 RNF150 RNF152 ROR1 ROR2 RRM2 RSPO2 RTL1 RUBCNL RUFY4 S100A4 S100A8 S1PR4 SAA1 SAGE1 SALL2 SAMD4A SAMD5 SCARA3 SCART1 SCN4B SCN5A SCRG1 SCUBE1 SCUBE2 SCUBE3 SDC1 SDC2 SDC3 SDK1 SEMA3B SEMA3D SEMA5A SEMA6A SEPTIN8 SERPINE1 SERPINE2 SEZ6L2 SFRP1 SGCD SGSM1 SH2D4A SH2D5 SH3BGRL2 SH3BP4 SH3D19 SH3GL3 SH3RF2 SH3RF3 SHANK1 SHANK2 SHC2 SHE SHROOM2 SHROOM4 SKA3 SLC11A1 SLC18A1 SLC18A3 SLC1A1 SLC22A17 SLC22A23 SLC22A3 SLC22A4 SLC22A5 SLC24A3 SLC25A27 SLC27A6 SLC2A10 SLC2A9 SLC30A10 SLC38A1 SLC38A6 SLC6A17 SLC6A7 SLC6A9 SLC7A2 SLC9A9 SLFN13 SLIT2 SLITRK3 SLITRK4 SLITRK5 SMAD3 SMARCD3 SMO SMOC2 SMPDL3B SNAI2 SNPH SNURF SNX22 SNX32 SOBP SOD3 SORBS1 SORBS2 SORBS3 SOX13 SOX5 SOX6 SOX9 SPARC SPATA18 SPC24 SPC25 SPEG SPIB SPINK5 SPON1 SPON2 SPTBN2 SRPX2 SSC5D ST3GAL1 ST6GAL2 ST6GALNAC3 ST6GALNAC5 STARD13 STC2 STK32B STOX2 STRA6 STXBP5L STXBP6 STYK1 SULT1A1 SUSD5 SVEP1 SYDE1 SYNPO SYNPO2 SYPL2 SYT15 SYT17 SYTL2 TACC2 TAGLN TAS2R4 TAS2R5 TAS2R50 TBX2 TCEA3 TCF19 TCF7L1 TDRP TEAD1 TEAD2 TEAD3 TEK TENM3 TENT5C TEX11 TGFB1I1 TGM2 TGM5 THBD THBS3 THRB THY1 TIMP3 TINAGL1 TLCD4 TLN2 TMC7 TMCC2 TMEM130 TMEM132A TMEM150B TMEM151A TMEM198 TMEM37 TMEM47 TMEM63C TMEM88 TMEM98 TMIGD3 TMSB4Y TNFRSF19 TNFRSF9 TNFSF14 TNIK TNNC1 TNNT2 TNS1 TOP2A TPBG TPM1 TPST1 TPX2 TRAF5 TRDN TREM2 TREML1 TREML2 TRIL TRIM2 TRO TRPC1 TSKU TSPAN6 TSPAN9 TTC28 TTK TUB TUSC3 TVP23C TWIST1 TXK TYMS UACA UCHL1 UNC13C USP43 USP9Y VASN VAT1L VCAN VGLL3 VLDLR VSIG4 VTN WDR31 WDR76 WFDC1 WFIKKN2 WIPF3 WNT10B WNT2 WNT5B WNT9B WTIP WWTR1 XRCC4 YPEL4 ZC3H11B ZC3H12B ZMAT4 ZNF185 ZNF320 ZNF385B ZNF395 ZNF471 ZNF521 ZNF525 ZNF608 ZNF667 ZNF677 ZNF835 ZNF853 ZNF888

Column: 41380_2024_2529_MOESM2_ESM.xlsx-3-A3_HT_vs_CTRL
Genes (906): AASS ABCC9 ABTB2 ACADL ACHE ACP5 ACTA2 ACTC1 ACTG2 ACTR3C ADAM12 ADAM33 ADAMTS1 ADAMTS12 ADAMTS15 ADAMTS16 ADAMTS19 ADAMTS2 ADAMTS20 ADAMTS6 ADAMTS7 ADAMTS9 ADAMTSL3 ADCY5 ADGRA2 ADGRB2 ADGRL2 ADGRL3 ADM2 ADRA2A AEBP1 AFAP1 AFAP1L2 AGRN AHNAK AHNAK2 AJUBA AK4 AKAP5 ALDH1A1 ALDH1L2 ALPK2 ALPK3 ALS2CL AMOTL1 AMOTL2 ANGPTL2 ANKLE1 ANKRD1 ANO5 ANXA8 ANXA8L1 APLP1 AQP1 AQP9 ARHGAP23 ARHGAP24 ARHGAP28 ARHGAP29 ARHGEF25 ARHGEF4 ARMH4 ARSI ARSJ ART4 ASAP3 ASPG ASPHD1 ASPN ASS1 ASXL3 ATRNL1 AXIN2 B3GALT2 B4GALNT4 B4GALT2 B9D1 BACE2 BAHCC1 BAMBI BCAR1 BCAS4 BCL11A BDNF BEND7 BMP1 BMP4 BMP6 BMPER BNC1 BST1 C14orf132 C1S C1orf226 C3orf52 C5orf63 C6orf132 CA3 CACNA1A CACNA2D1 CACNG8 CADM3 CADPS2 CALD1 CAMK2N1 CAP2 CAPN2 CAPN6 CASKIN2 CAV1 CAV2 CAVIN1 CAVIN3 CCDC184 CCDC40 CCDC8 CCDC80 CCDC81 CCN1 CCN2 CCN4 CCR10 CD24 CD248 CD300E CDC42EP1 CDC42EP5 CDH11 CDH2 CDH3 CDH6 CDH8 CDKN2B CDYL2 CEMIP CEP126 CERCAM CGNL1 CGREF1 CHAT CHD5 CHN1 CHPF CHST3 CIDEB CILP2 CKAP4 CLDN1 CLEC10A CLIP3 CLIP4 CLMN CLSTN2 CLU CMKLR2 CNKSR2 CNN3 CNTFR CNTN5 CNTN6 COBLL1 COL11A1 COL12A1 COL14A1 COL16A1 COL18A1 COL1A1 COL1A2 COL27A1 COL3A1 COL4A1 COL4A2 COL4A4 COL4A5 COL5A1 COL5A2 COL5A3 COL6A1 COL6A2 COL6A3 COL8A1 COL9A3 COPZ2 CPE CPXM1 CPZ CRABP2 CREB3L1 CRISPLD1 CRISPLD2 CSDC2 CSMD2 CSMD3 CSPG4 CSRP2 CTDSPL CTF1 CTHRC1 CTNNA3 CTNND2 CTTN CXCL14 CYB5R2 CYP27A1 CYP2W1 CYYR1 DAAM2 DACT1 DBN1 DCHS1 DCN DCSTAMP DCX DDAH1 DDR2 DDTL DDX43 DIP2C DIRAS2 DKK1 DKK3 DLC1 DLG5 DLK1 DMRTA1 DNAJA4 DOCK3 DOCK6 DOCK9 DPP10 DPP4 DPYSL3 DSC3 DSG2 DYNC1I1 DZIP1 DZIP1L EBF4 ECE1 EDA EDIL3 EFEMP1 EFEMP2 EFHD1 EFNA1 EFNA5 EFNB2 EFNB3 EFR3B EFS EGFL6 EGFLAM EGLN3 EHD2 EHD3 EIF5AL1 ELOVL2 EMILIN1 EMP2 ENAH ENC1 ENHO ENTREP2 EPAS1 EPDR1 EPHA3 EPHA7 EPHB4 EPOR EPS8L2 ERBB2 ERBB4 ERG ETNK2 EXT1 F2RL2 F3 FAM171A1 FAM50B FAP FAT1 FAT3 FAT4 FBLIM1 FBLN1 FBLN5 FBN1 FBN2 FBP1 FBXL7 FERMT1 FERMT2 FEZ1 FGD1 FGF10 FGF2 FGFR1 FGFR2 FGL1 FHL1 FHOD3 FIGN FILIP1 FKBP10 FKBP9 FLNC FLRT2 FLT1 FMOD FN1 FNDC5 FOXF1 FRAS1 FREM1 FRY FRZB FST FSTL1 FSTL3 FTCD FXYD6 FZD4 GABBR1 GABRA2 GABRA5 GABRB2 GAL GALNT16 GALNT5 GAP43 GATA6 GDF6 GDF7 GEM GFPT2 GFRA1 GHR GJA1 GLI2 GLIS2 GLP2R GLT8D2 GNB3 GP9 GPC3 GPER1 GPR161 GPR173 GPR176 GPR78 GPRC5A GPRC5B GPSM1 GPX8 GREB1L GRID1 GRIP2 GRM1 GSTM3 GUCY1A1 GUCY1A2 GULP1 GXYLT2 GYG2 H1-1 H2AC13 H2AC17 H2AC8 H2BC11 H2BC5 H3C10 H3C12 H3C7 H4C11 HAND2 HAS2 HEPH HGF HHAT HHIP HIF3A HIP1 HMCN1 HOPX HOXA11 HOXA13 HOXB9 HOXC10 HOXC6 HOXC9 HS6ST2 HSD17B2 HSD17B6 HSPA12A HSPB1 HSPB8 HTR2C HUNK IGDCC4 IGF2 IGFBP5 IGFBP7 IL11 INHBA INSYN1 IP6K3 IRS1 ISLR ISM1 ITGA11 ITGA3 ITIH3 ITIH5 ITM2A JAM3 JPH1 JPH2 KALRN KANK4 KAZALD1 KAZN KCND3 KCNE4 KCNG1 KCNH2 KCNJ8 KCNK1 KCNN2 KCNS3 KCNT2 KCTD15 KCTD16 KDELR3 KDM5D KDR KIAA1217 KIAA1549 KIF1A KIF26A KIF26B KIRREL1 KLF12 KLF5 KLHDC7B KLHL29 KNDC1 KRT19 L1CAM L1TD1 LAMA1 LAMA2 LAMA3 LAMA5 LAMB1 LAMC2 LAMC3 LARGE2 LARP6 LEFTY2 LGALS3BP LIF LIFR LIMS2 LIX1 LMCD1 LMOD1 LMTK1 LOX LOXL1 LOXL2 LOXL4 LPAR3 LRCH2 LRP2 LRP4 LRRC17 LRRC32 LRRC4B LRRC61 LRRC75A LRRN1 LRRN2 LRRN4 LRRTM4 LSAMP LTBP1 LTBP2 LUM LURAP1L LUZP2 LZTS1 MAB21L2 MAGEE1 MAGI2 MAMLD1 MAP1A MAP1B MAP6D1 MAP7 MAP9 MATN2 MB MCAM MCTP2 MDFI MDK ME3 MEIS2 MEIS3 MEST MET MFAP2 MFAP4 MFAP5 MGP MID1 MID2 MKX MME MMP13 MMP16 MMP24 MPV17L MRAP2 MRAS MSRB3 MSX1 MXRA5 MXRA8 MYH10 MYH14 MYL4 MYL9 MYO5B MYOCD MYRF NAALAD2 NALF1 NAP1L3 NAV2 NCAM2 NCKAP1 NEBL NEK5 NELL1 NFATC4 NFIA NFIB NFIX NID2 NINL NKAIN4 NNMT NOG NOS3 NOTCH3 NOX4 NPAS2 NPAS3 NPNT NPTX2 NPTXR NR1H3 NR2F2 NRGN NRN1 NRP2 NSG1 NUPR1 NXPH4 OBSCN OBSL1 ODAPH OGN OLFML2A OPRD1 OSBP2 OSBPL10 OSBPL5 OSM OSMR P2RY2 P3H3 P3H4 P4HA3 PABPC4L PAK3 PALM PALMD PAMR1 PANX2 PAPLN PAPPA PARD3 PARD3B PARD6G PARVA PAWR PAX8 PCDH10 PCDH19 PCDH7 PCDH9 PCDHA12 PCDHAC2 PCDHB5 PCDHGA12 PCDHGA3 PCDHGA4 PCDHGA5 PCDHGA6 PCDHGA7 PCDHGA8 PCDHGB3 PCDHGB5 PCOLCE PCOLCE2 PCSK1N PCSK6 PCSK9 PDE10A PDGFRB PDK4 PDLIM3 PDLIM4 PDPN PDZD2 PDZRN3 PEAR1 PERP PFN2 PGA3 PGA5 PGM5 PHETA2 PHLDB1 PHLDB2 PID1 PITPNM2 PITX1 PITX2 PKD2L1 PKIG PKNOX2 PKP2 PLA2R1 PLAC9 PLCB1 PLCB4 PLCE1 PLEKHG1 PLEKHG4B PLOD2 PLPP3 PLS3 PLTP PLXNA4 PLXNB3 PNMA2 POSTN POTEF PPARG PPL PPP1R3C PRDM6 PRICKLE2 PRKG1 PROSER2 PRR16 PRSS12 PRSS23 PRSS35 PSD PTCH1 PTGES PTGFR PTK7 PTPRD PTPRF PTPRT PTPRU PTPRZ1 PXDN PXYLP1 PYGO1 QNG1 RAB3B RAI14 RANBP3L RAPGEF3 RARRES2 RASGRF2 RASL10B RBM46 RCN1 REEP2 RELN RETREG1 RFTN2 RGS11 RGS16 RGS4 RGS5 RGS9 RGS9BP RHBDF1 RIMBP2 RIMS1 RIMS2 RND3 RNF112 RNF150 RNF152 ROR1 RORA RPS4Y1 RSPO2 RTL1 S100A16 SACK1G SAGE1 SALL2 SAMD5 SCARA3 SCARF2 SCG2 SCN8A SCRG1 SCUBE1 SCUBE3 SDC1 SDC2 SDC3 SEMA3B SEMA3D SEMA5A SEMA6A SEPTIN8 SERPINE1 SERPINE2 SERPINH1 SERTAD4 SETBP1 SEZ6L2 SFRP1 SGCE SGMS2 SH2D4A SH3BGRL2 SH3D19 SH3GL3 SH3RF2 SHANK1 SHANK2 SHANK3 SHC2 SHROOM2 SHROOM3 SIGLEC14 SLC16A2 SLC18A3 SLC1A1 SLC22A17 SLC22A3 SLC22A4 SLC22A5 SLC28A3 SLC2A10 SLC2A14 SLC47A1 SLC49A3 SLC4A3 SLC6A17 SLC6A7 SLC6A8 SLC6A9 SLC7A11 SLIT2 SLITRK5 SMARCD3 SMOC2 SNAI2 SNTB2 SORBS1 SORBS2 SORCS2 SOX11 SOX5 SOX6 SPARC SPEG SPINK5 SPON1 SPON2 SPTBN2 SPTLC3 SSC5D ST6GAL2 ST6GALNAC3 ST6GALNAC5 STC2 STMN2 STOX2 STRA6 STXBP5L STXBP6 STYK1 SULF1 SULT1A1 SUSD5 SVEP1 SYDE1 SYNC SYNPO SYNPO2 SYTL2 TAGLN TBC1D2 TBX2 TCEA3 TCF7L1 TDRP TEAD1 TEAD2 TEAD3 TEK TENM3 TENT5C TET1 TGFB1I1 THBS1 THBS2 THSD4 THY1 TIMP3 TINAGL1 TLCD3A TLCD4 TM4SF19 TMCC2 TMEM119 TMEM130 TMEM132A TMEM151A TMEM25 TMEM47 TMEM98 TNFRSF19 TNNC1 TNNI1 TNNT2 TPBG TPD52L1 TPM1 TPM2 TPST1 TREML2 TRHDE TRIB3 TRIL TRO TRPV3 TSKU TSPAN18 TSPAN9 TTC28 TTC34 TTLL7 TUB TUBB2B TUBB6 TUSC3 TWIST1 UACA UCHL1 UNC5C UPK3BL1 USP43 USP9Y VANGL2 VASN VAT1L VCAN VEGFA VGLL3 VLDLR VTN WFDC1 WLS WNT10B WNT2 WNT7B WWC1 WWTR1 XRCC4 YAP1 ZBTB7C ZFPM2 ZMAT4 ZNF185 ZNF215 ZNF429 ZNF521 ZNF69 ZNF711 ZNF853
